Paper: PMC5951629
Gene lists read by software from the paper's tables and supplementary files (Rummagene). Names were converted to human gene symbols, whatever the organism studied; row order is not kept.

Column: v1.xml-Table_2-Closest_gene
Genes (29): ADPRHL1, AFF1, ALDH18A1, ARHGAP24, C1orf185, CAV1, CCDC141, CREBRF, DLEC1, EFNA1, FAT1, GJA1, HAND2, ID2, MACF1, MEIS1, MOBP, PAM, PLEC, SCN10A, SCN5A, SIPA1L1, SLC22A14, SLC35F1, SYNPO2L, TBX3, TBX5, TTN, XPO4

Column: v1.xml-Table_3-Gene
Genes (10): CAPRIN2, CD36, GORASP1, MTRF1, MYH6, NEBL, PIK3R6, SCN5A, SLC22A11, TRIML2
